Paper: PMC9233426
Source: Rummagene, which extracts columns of genes from supplementary tables. Genes are given as human symbols even where the study used another organism, and not in the table's order.

Column: main.nxml--Gene_symbol
Caption: and the other 15 (45.45%) CpG loci were located within 15 known protein-coding genes (**Table 3**)  Epigenetic changes in coding genes associated with MIS-C diagnosisADCY3AIM2CUL2CYRENGPR111HLA-DRB1KIF13ANDST2PM20D1RARGSH2D1BSSUH2VWA8ZAKZEB2
Genes (14): ADCY3, AIM2, CUL2, CYREN, HLA-DRB1, KIF13A, MAP3K20, NDST2, PM20D1, RARG, SH2D1B, SSUH2, VWA8, ZEB2
